Paper: PMC7004202
Gene lists read by software from the paper's tables and supplementary files (Rummagene). Names were converted to human gene symbols, whatever the organism studied; row order is not kept.

Column: AGE-51-58-s004.docx-0-Rabbit_gene_name
Caption: IMF content. Overall, 46 genes were annotated to the four relevant genomic regions (Table **S1**)  Table S1 Genes found in the genomic regions associated with intramuscular fat  Click here for additional data file
Genes (35): APOLD1, ARHGDIB, ART4, ATF7IP, BCAT1, CEP57, CWC15, DDX47, DNAI7, EMP1, ENDOD1, ERP27, ETFRF1, FAM234B, FAM76B, GPRC5A, GPRC5D, GRIN2B, GSG1, GUCY2C, H2AJ, H4C16, HEBP1, IRAG2, KDM4D, KRAS, LMNTD1, MAML2, MGP, MTMR2, PDE6H, PLBD1, RASSF8, SESN3, SMCO3
